Paper: PMC9204339
Source: Rummagene, which extracts columns of genes from supplementary tables. Genes are given as human symbols even where the study used another organism, and not in the table's order.

Column: Table_2.xls-dss1-gene_name
Caption: predict potential target genes, from which 1443 target mRNAs were selected (Figure 3A and **Supplementary Table 2**)  Co-expression target genes of LINC00654  Click here for additional data file
Genes (1089): ZNF558 MR1 STK35 MBOAT1 TIAM1 MOB1A FNIP1 YPEL2 JAZF1 ZFYVE16 EPDR1 ACOX1 NHS KRABD2 BTBD9 CALHM2 NCEH1 CTNNA1 GDAP2 PDE10A PTPN13 MCTP1 ARHGAP28 CSF1R UBXN4 ABHD5 EYA3 RAB3GAP1 RLIM CRACD SP1 FNDC3B ARL6IP5 SSH1 MVB12B RAB2B RASGEF1A UBE2H CXCR3 B3GNT9 AGO1 MYOF DCAF5 RIPK1 CSDE1 CLOCK ITGB2 FAM8A1 ELF4 NRP2 VWA5A C5orf15 RBM47 IL17RA ZNF484 SIRPD DOK4 FICD SNX27 ARHGAP21 PRRC2B SIX1 DSE DHX29 FCHO2 SPART FAM222B SH3PXD2B SCARB2 ELOA PTGER4 PRKAR1A TSTD2 SLC25A44 CLEC16A CMTM1 GALNS ARID4B SHOX2 DYNLL2 DISC1 MTHFR LUZP1 IRF2BPL ZNF490 SLC31A2 ABL1 ZNF366 SLC36A1 TM9SF2 JHY TLL1 EIF4E3 GCC2 MYH9 ZNF322 TIPARP TNFAIP1 LRRC8D RNF150 TPP1 TICAM2 SPSB1 PTTG1IP SFT2D2 MUL1 SNED1 AASS TMEM185B PCDHGA3 LTBP2 TNS2 CASP8 SYS1 VPS13D RSPH3 SMARCA2 RALGDS CHD2 GRAMD2B SPATA32 TBC1D2 ZMAT3 PDIK1L USP32 PPP1R21 MYCL PIP4K2C HS6ST1 ADGRA2 MAP7D1 GOLGA2 ZNF331 STX11 SPTAN1 TMEM9B CHRNA9 SOAT1 NFE2L2 FAM161B DEGS1 P2RY14 ITPRIPL2 NTNG2 NOMO2 RNF144A HFE TMEM214 LRRC8C FCRL6 RAB11FIP1 IL6ST XAF1 FBXO36 TPMT ELMOD2 SLC38A12 MAP4K3 RNF19B KIAA0513 TCAF1 IQCE TRIP12 PHOSPHO1 KLF9 SYNC C1orf226 ATRN RBBP9 CSF2RB AQR LCOR IQSEC1 VPS26C SLC38A7 STX12 CHRNA6 SLC30A1 SOS2 SIK2 ASPH SLC6A6 TMEM43 AGPAT3 ADAM23 AMER1 AAK1 P2RX7 KLHL3 ELOVL1 ITPRIP PLOD3 EML1 SBF2 SP110 PRDM5 PIAS1 IGSF22 SGK1 CYSLTR2 GTF3C4 TBC1D9 TMEM170A DYRK2 WWC2 PNPO ALPK1 CPEB2 GOLGA5 RBMS2 FEM1B INSIG2 PTAFR TDRD6 USP38 MINDY2 RRBP1 RAB14 TRAM1 FAM219A DCLK1 GPR107 USP27X TRIM38 ZNF615 BPTF DSTYK DYNC1H1 CUL7 SMAD7 KIAA1671 IRAK2 CYFIP1 PLEKHO2 CALCOCO1 SLC35C1 PPT1 SNX3 MYCBP2 DCHS1 CARD14 CDC42SE1 HTR7 TMCO4 TOR1B TRIM26 VPS8 AMOTL2 ITCH CYB5R3 PCDHGA11 MINK1 ANKRD44 ASAP2 SLC35F6 PPARA PLCL1 MED14 CREBL2 DAP TMX4 KANTR PAQR8 TFE3 SLX4IP PAPSS2 PCYT1A FZD7 KIF13A TLR4 GRPR SUN2 ANTXR2 FMN1 DDR2 RTL5 NHSL2 ZNF436 DOCK4 TRIP11 ZFX GPR157 SERINC1 TBCK NNT LRRC66 TRPS1 PLXND1 IFFO2 RCAN3 DIAPH1 COL6A3 FGD5 ZNF41 BICC1 RSBN1 WASHC2C CCR8 RAP1GAP2 KDSR ATP8B3 TLR1 FOXO3 FAT1 ZNF699 OTULINL SULT1C4 CYLD SLC2A10 PARP9 KLHL2 TRAF6 ANOS1 WDR44 GOLGA1 HS3ST3A1 SERPINB8 PARP16 SMCR8 NPC1 SYNJ1 MFN2 UBE2A FBXL7 RPS6KA3 MOB3B SH3GLB1 TULP3 ZNF800 IHO1 ALAD TMEM106A CALCOCO2 EXOC8 CSRNP2 ADGRE5 ZFYVE26 ZNF562 MATN3 DNAJC5 CAPN3 PRKCH KDM5A PCDHGC3 KPNA4 IFNAR1 ARHGAP35 CLIC2 FAT4 ATXN1 EP300 CDHR1 RNF169 ADCY7 MON1B SUFU CLSTN3 ZNF629 CHSY3 TMEM167B PRDM4 NCKAP5L RALB TNIK SLC12A8 PCDHGB5 FAN1 RIMOC1 LRRC8A SARM1 EXT1 ZMYND11 PLA2G4A CPN2 RNF111 MXRA5 BIRC6 PEAR1 ZNF613 ZNF547 NUDT12 MAPKAP1 MLEC RAB2A TTBK2 CA5B RBBP5 ZDHHC20 CRYBG1 SLCO2A1 ZNF701 GPR137B ARHGAP31 STK10 BMAL1 FOXJ3 PCDHGB2 DNAJB5 SGPL1 ZFPM2 TOM1L2 KDM5C ZDHHC7 USP43 PPM1H BEST1 PML NDST1 SEC63 DGCR2 FGFR1 CTSO CHM NFE2L3 TNFAIP3 TVP23C-CDRT4 MITF WDFY3 MMAA LONP2 C1S NOMO3 LCP2 MARCHF1 CASK DCTN4 FAM156A DAB2 KLF6 ARPIN IQSEC3 EXD2 CTTNBP2NL TUB RBSN NPTN TOPORS DUSP18 MNT CTNND1 FBXW2 NCKAP1L IL1R1 DAG1 C22orf23 KDM6A USP40 FGF2 CCDC93 KCTD12 IKZF4 MAML1 JMJD7-PLA2G4B CEP170B DZIP1L TNPO3 USB1 BRD10 ASAP1 LASP1 CBX1 CMIP FRMD4A ST3GAL1 RAB39A SZRD1 NYNRIN ACSS3 GAPVD1 ARPIN-AP3S2 ZNF646 RETREG2 CDC50A ZNF555 TSPAN3 HIC1 LMBRD2 CHD6 GALNT10 SRC CDS2 KIRREL1 FCAR STXBP5 FYB1 DPYSL2 STX6 ZNF25 CLTC FAF2 GPR82 TBC1D16 POU6F1 SAP130 NFE2L1 PSEN1 PABPC4L PDP1 TRIM56 SENP5 DNAJC13 ZNF223 CHP1 GLI2 PI4KA ZNF641 FTO EIF4ENIF1 ACSS2 SNTB2 ATP6AP2 KHNYN ZNF845 FAR2 KDM1B LRRC41 RASA3 LEPROT ARHGEF11 RAPGEF2 NOTCH2 SRGAP1 ABCA1 ASAH1 FRMD6 ATP6V1A CDC42BPB KAT7 KLF3 VSIG10L JAKMIP2 PTPRE PNMA8B EEIG2 MASP2 MSN AKTIP LRRK1 SEMA6D ZNF362 SSC5D KITLG SEPTIN11 ZNF136 APMAP ITPR1 SF3A1 NOS1AP HPS5 ZNF557 ITGAL ARHGAP23 ZNF710 HEATR5A ZNF669 RAB8A PLEKHH2 NINL STIM1 SRGAP2C TAF1 DOCK2 SAMD9 XPC TTC7B ATF6 TANC2 ZNF217 FOXO3B PLEK SLC2A9 CERT1 DDX3X DCAKD SLCO2B1 ACKR2 DOC2B TSPAN14 SH3D19 KIDINS220 ARSD ROBO1 LIMK2 EXT2 FGD1 LAMP2 ZYG11B CHMP3 DYNC1LI2 LAPTM4A RALGAPB GNE PTPN21 ZNF79 TMEM250 BLZF1 HS3ST3B1 RFFL ITFG1 EEIG1 DLG1 TK2 CLIC4 RNF213 MFAP3 ALDH8A1 EP400 PLXNC1 AP3D1 PLA2R1 ATP6V0A2 ATG16L1 LAMP1 CLCC1 SMG1 G3BP2 GPR141 AHCYL1 ZNF618 PRKAA1 AHNAK SLC12A6 BTF3L4 WSB2 SLC8A1 ANKRD50 EMX2 TWF1 SLC9D1 KCNJ10 AGA DLG5 GP5 ZBTB43 PJA2 MARCHF7 UBAP1 DMGDH CPZ NIBAN1 MED12 CD84 FUT4 MIMS2 TCF7L2 B4GALT5 OSBPL5 BLTP1 NHLRC1 TOB2 GLI3 DOP1A PDGFRB NEFH XPNPEP2 TNFSF13 DAGLA PCDHGA9 AP2B1 OLFML3 GNA11 UBL3 NAGA COQ10B TRAPPC11 RHBDF2 DUSP16 FAM13A DST PPM1B PAK3 SMURF2 TLR5 CPT2 TLR2 BIN2 DSC2 ZNF106 KDM4A ADIPOR1 PEA15 CPD AP2A1 ATP10D PHC1 ZNF792 CRY1 ADAT1 FEM1C CLMN NBR1 MSANTD3-TMEFF1 CASP3 ERMAP MSTN CYB561D1 ATP8B2 ZNF317 ATP2C1 RNF11 DNAJC3 WNK1 RAB11FIP5 RAB43 DPYD CD4 ICE1 ZNF426 DOCK11 ATP1A1 GRIP2 PRR14L IQGAP1 DUSP6 BCL9L RNF114 RETSAT SERTAD3 TLR6 AFAP1 SEPTIN10 PHF20 NAT8 BLTP2 RFTN2 SLC35E1 TRIM14 NEK6 GIMAP8 IFIH1 GOSR1 TP53TG5 HARBI1 NSD1 NOTCH3 C1RL PIGK PLXNB2 TTYH3 GRIN2D KRTAP29-1 KLHL4 MKRN1 EPB41L3 TAOK3 WIPF1 CCSER2 SLC45A3 TMED5 TLR7 RIN2 ANGPT4 CKLF-CMTM1 ACTN1 IKZF2 MYLK UBQLN2 ATP11A ARHGAP5 GIGYF2 NLGN4X ZNF404 DPP9 N4BP1 TUBB1 OPA3 ZNF597 ASB16 GLIS3 CNNM4 PLPP3 MEGF9 TMEM192 SLC30A6 TJP1 RARB CDH11 LRP1 KANSL3 APPBP2 SNX33 FBXW11 GSK3B RIMBP3 RANBP2 LRRC3 SOCS1 NFIC PTRH1 CCDC92 GLTP FNIP2 TACC1 ZNF841 CAST C16orf96 SEL1L TRAF1 SPATA2 PABPC5 TENM3 TAOK2 TIMP2 AMPH SPOPL PKD2 PLBD2 ZFAND3 TTC17 CCND1 VSIG8 C16orf46 CUBN HRH1 KIF3C PHLDB1 PLXDC2 AGGF1 FOXO4 PCDHB13 PRR5L VPS35L VPS37C DCUN1D3 MACF1 CNEP1R1 RNF217 UTRN UBC MAGEH1 ZFR ATXN1L HRH2 KIAA0232 FKBP15 CROT SEC22B TRAPPC10 LMAN2L EXOC7 TRIM68 RC3H2 TENM4 CDK19 CTSA SAMHD1 OTUD4 ZSWIM4 CLDN20 SERINC3 IQCK ACSL1 BNC2 GLB1L CLIP4 SIRPB2 TSHZ3 CCNK LYST SEMA7A RTL6 KIAA1614 BMP2K TNFSF14 CHRM4 ZDBF2 ZNF658 TNS3 SASH1 RIPOR1 SLC35D1 DMXL2 STAU1 SERAC1 EVI5 WASL GABPB2 M1AP ANXA5 TNRC18 CSF1 TAOK1 HDAC4 DAPK1 RB1CC1 ASB7 VCF1 INSRR VAMP3 HDX GIT2 ZNF674 TBC1D14 ACVR1 PKNOX1 UBE3B SGMS2 SEMA4D PANX1 MAML2 MAP3K3 SUSD6 USP9X IFNGR1 JCAD CRY2 RGL1 NEK11 LRP10 FRMD4B SLC41A2 OSMR PTGS1 SAP30L ZZEF1 TENT2 ALS2 NIPBL CARD6 STAT2 TEX2 MFSD6 ZBED1 IQSEC2 DHX8 XRN1 P2RY13 ZNF627 DAAM2 SYNJ2BP PRKACA TULP4 HSPA12A SYT11 MED13 MICAL2 MTOR DNAAF9 EIF2AK2 PIK3R1 SNX19 RAPH1 MANBA EXOC6B SIAE GUCY1B1 PITPNA ZNF689 TLN1 MYO1B RBL2 LIMS1 IMPG1 ZMYM4 TBC1D2B BBS12 TAX1BP1 HBP1 CALHM5 KLF10 BACE1 PP2D1 NHSL1 SHPRH ABHD2 NIPAL3 RNF145 BSDC1 HERC1 TMEM164 STXBP1 IDH1 M6PR CCPG1 CPLANE1 NRBP1 NAV1 SNAP23 TMEM144 IRF5 SELENON TXLNA SNN TNS1 PERP FNDC1 GPRIN3 ULK1 C19orf12 ADAM10 PIK3CB BZW1 IL12B PRRX1 NAIP PDE4DIP ARSB AKAP7 ERN1 TMEM127 CHST11 CRYBG3 WBP1L NCOA4 SEMA5A RGS3 PITRM1 NOL4L EDEM3 STARD13 LGALS3 ATP2B4 EHD4 GAS7 CD164 SPTY2D1 ZNF112 GALNT4 MAF MATR3 SLFN5 ARFGAP3 P2RY12 SLC30A7 MAN1C1 PADI2 POMGNT2 GPR85 ARHGAP1 MYO5A PLEKHM3 FOXJ2 ACAD11 ZNF221 TGFB3 UBE2Z IGF2R STAT4 PARVA PDXDC1 AGAP1 NRIP1 ZNF155 FRRS1 PCDHGB3 KATNIP SIRPB1 SHTN1 TBX15 CR1 OPN3 CCDC117 EGFR DYNC2H1 IRAK4 PEG3 GPATCH2L PPP2R3A ZNF235 TBC1D8B YAP1 PCDHGB7 GOLGB1 WDR37 TRIM32 GNS LGI2 WNT2B TAB3 TGOLN2 TMEM184C DOCK1 RAB10 ADAR TEAD1 RNF44 SAMD4A KLHL11 MGAT4A PPFIBP1 BOC LPCAT2 TBL1X MBD5 LGALS8 CYBB LRRK2 FBN1 AREL1

Column: Table_2.xls-dss1-gene_id
Caption: predict potential target genes, from which 1443 target mRNAs were selected (Figure 3A and **Supplementary Table 2**)  Co-expression target genes of LINC00654  Click here for additional data file
Genes (1087): OSBPL5 GALNS UBXN4 ZNF221 FGD5 ZYG11B RARB PCDHGB5 CAPN3 KITLG RAB43 VSIG10L CHD6 LONP2 CMIP RTL6 TSPAN14 NCKAP1L ADAM10 NFE2L3 ARHGAP23 RIN2 CLIC2 RFTN2 HS3ST3A1 CALHM2 ITFG1 ZDHHC7 ANXA5 CREBL2 ZNF699 CKLF-CMTM1 XRN1 TRPS1 FGD1 RAB8A TBC1D16 TAOK1 ST3GAL1 HARBI1 KIRREL1 PIK3CB ADGRA2 SEMA4D TENM3 SNAP23 SPTAN1 FZD7 M6PR C16orf96 DCUN1D3 FCAR SNN MAML1 MGAT4A RLIM ARID4B PLXND1 ZFAND3 GAPVD1 TAOK3 CDHR1 GIMAP8 RB1CC1 TRAM1 SNED1 OLFML3 MOB3B MFAP3 BIN2 LRRK1 OSMR CCPG1 HERC1 TMED5 ADCY7 JAZF1 UBE2H IRAK2 IRF2BPL SLC31A2 NPTN MEGF9 TMEM127 RAB10 CR1 FBXO36 KDM5C BTF3L4 CCDC92 KATNIP SCARB2 PTAFR ZMYM4 CYSLTR2 PRR5L TLL1 KDM4A DYNC2H1 PPM1H ADGRE5 ZNF366 EPDR1 KHNYN FBXW2 CSF2RB TNFSF14 EXT2 SLC35F6 SH3D19 APPBP2 SLC12A8 NFE2L2 ERMAP GCC2 TLN1 SIK2 UBE3B MYLK RAPH1 WNT2B ITGB2 ARL6IP5 SSH1 ZNF223 WDR37 TIAM1 TMX4 GOLGA2 CLIP4 KIDINS220 CDC50A NIPAL3 MLEC EPB41L3 SNX19 HDAC4 PTRH1 ATP2C1 RNF11 HPS5 M1AP ACSS3 NCEH1 ZNF547 FOXO4 SLCO2A1 GLB1L DIAPH1 DSTYK GIGYF2 IKZF2 PIAS1 CRYBG3 DEGS1 JAKMIP2 ZNF558 LRRC66 CPD MUL1 ICE1 DYNC1LI2 NAGA DZIP1L CDK19 IRF5 ZNF792 GRPR CYB561D1 TMEM250 FAM13A TOB2 ULK1 AASS TBC1D8B CEP170B USB1 GLI2 RBSN SAP130 WDFY3 ZNF674 PCDHB13 EXOC8 CLTC ARPIN CRY2 DPP9 PCYT1A TMEM9B SULT1C4 RNF169 PRRX1 PRR14L PITPNA SERTAD3 USP38 RCAN3 ARHGAP1 RASGEF1A GP5 STK10 IQSEC2 LRRK2 XPC SPOPL STARD13 RNF114 MAML2 TXLNA TICAM2 MYH9 AGA DAP LGI2 CNEP1R1 KANTR ZNF658 CASP8 ZNF841 VAMP3 ACSL1 LGALS8 BMP2K KDM6A SZRD1 AAK1 BCL9L RNF19B TNFAIP1 PRKAA1 CPZ AMOTL2 ATP8B3 SOS2 KLHL3 MVB12B LYST UBE2A TMEM170A CLEC16A FAM222B SUFU GNE HDX SERPINB8 POU6F1 ZNF613 MINK1 AREL1 LAPTM4A NAV1 PTPN21 KIF13A DAPK1 CPLANE1 DOCK11 SEPTIN11 CLCC1 TMEM164 ASPH CHRM4 OPA3 IFIH1 TRAF6 SLC41A2 RALB ARHGEF11 SP1 SOCS1 B3GNT9 DPYD ZNF555 SYS1 EIF2AK2 MARCHF1 HTR7 MAN1C1 FGFR1 IQSEC3 MAGEH1 PDXDC1 TGOLN2 RANBP2 RAPGEF2 GPR137B RAB11FIP5 PKNOX1 ZNF404 MINDY2 ROBO1 HS3ST3B1 RNF150 IQCE WWC2 YPEL2 PLA2R1 IL17RA SH3GLB1 UBL3 PLA2G4A CRYBG1 BPTF PLOD3 RALGDS CD164 MAP3K3 RETREG2 TBX15 SNX3 DSE MAP4K3 CDH11 RAB2B GALNT4 CLOCK SAMHD1 NRIP1 NOS1AP NBR1 CTSO DDX3X SRC PABPC5 PTPRE EP400 GOLGA5 ZNF627 FAM156A PLXNB2 PCDHGB3 PCDHGC3 GPR107 CDC42SE1 BIRC6 ZNF490 DDR2 TJP1 RAB11FIP1 SAP30L TNS2 ZDBF2 KLHL2 ABCA1 PCDHGA9 DAGLA TANC2 MATR3 RFFL VPS35L ITCH TUB STIM1 JCAD SLC8A1 TIPARP EXT1 UBQLN2 MASP2 ZNF136 FAF2 MICAL2 PML NIPBL IL12B TNS3 DNAJC13 TNRC18 RNF145 ZNF25 NINL P2RY13 ATP6V0A2 ZBED1 TWF1 PPM1B DMGDH DYRK2 C1RL TAOK2 ELF4 GRIN2D NEK11 HIC1 INSRR IFNGR1 B4GALT5 ZMAT3 FBXL7 ACSS2 CLIC4 USP40 CSRNP2 SEMA6D PRKAR1A SGK1 STAT2 CTTNBP2NL STAU1 NUDT12 ZFYVE26 DOP1A DOC2B CYB5R3 IHO1 ZNF669 TOM1L2 KDM1B ITPR1 FAT1 RAB3GAP1 MAPKAP1 KRABD2 NIBAN1 UBE2Z DNAJB5 SLCO2B1 PLEKHH2 MED12 LPCAT2 PPP2R3A CPT2 RIPK1 CNNM4 ACVR1 KLF10 PHF20 IL1R1 AGAP1 PLPP3 NHSL1 ZNF618 RNF213 CASP3 C22orf23 NDST1 IKZF4 SMCR8 ZNF892 PLXDC2 ABL1 FYB1 SERINC3 MCTP1 DAB2 SLC2A10 NFIC CPN2 EXD2 PIGK TEAD1 CSF1 NPC1 NHSL2 KIAA1614 CHM LMAN2L TMEM106A TRAF1 ZMYND11 CCDC93 ARPIN-AP3S2 YAP1 FRRS1 MFSD6 PADI2 ZNF106 VSIG8 SMARCA2 ATP8B2 RAP1GAP2 PCDHGB2 ZFX RBBP5 TMEM184C SLC12A6 KANSL3 CD4 PAPSS2 TBC1D9 CRACD FAR2 PLEKHO2 TNS1 LRRC8A IFNAR1 SOAT1 ITPRIP LRP10 DCHS1 GALNT10 KLF9 CMTM1 TFE3 GOLGA1 TLR6 ZNF646 EXOC6B BLTP1 BLZF1 KLF3 NRP2 LIMS1 ARHGAP35 GLTP BEST1 SH3PXD2B RAB39A GUCY1B1 MFN2 ZNF436 LTBP2 DUSP16 DST JMJD7-PLA2G4B OPN3 ZNF217 NFE2L1 SERAC1 WDR44 GLI3 PNPO CPEB2 ARHGAP28 TTC7B PARP9 CLDN20 CTNND1 TRIM14 MITF NHS AMPH STAT4 GPR82 SPART PIK3R1 LMBRD2 TULP3 MYCBP2 POMGNT2 C16orf46 ZNF701 ATRN TIMP2 IFFO2 SGPL1 DOCK2 ALS2 TMEM214 SLC6A6 GDAP2 LIMK2 ITPRIPL2 FOXJ2 GNS PAK3 PKD2 TULP4 SFT2D2 TP53TG5 ZNF845 SIX1 ACTN1 MED14 PANX1 IL6ST PDIK1L PHLDB1 TLR2 KIAA0232 ASAP2 AGGF1 NCOA4 RIMOC1 CLMN CARD14 KIAA0513 CRY1 SEMA5A ZNF689 KIF3C FEM1C STX12 STK35 ATXN1 LGALS3 SERINC1 RBMS2 IRAK4 ZSWIM4 CTNNA1 PI4KA LRP1 LAMP1 GSK3B AP2B1 GRAMD2B EVI5 AMER1 PABPC4L XAF1 MARCHF7 INSIG2 CYBB SNX33 SLX4IP TBCK FCRL6 TRIM56 DCTN4 DOCK1 TSHZ3 RGL1 CHP1 TLR7 PEG3 FTO CALHM5 PPT1 LRRC8C MKRN1 NYNRIN TRAPPC11 USP32 SLC36A1 DCAF5 SAMD4A PEAR1 NOTCH3 FAM161B TVP23C-CDRT4 KDSR ALPK1 RSBN1 KRTAP29-1 PITRM1 RTL5 SNX27 KLF6 CHD2 ASB16 FRMD4A MNT BLTP2 FKBP15 FOXO3B RAB14 NAT8 WASL NCKAP5L GABPB2 CHRNA9 SP110 P2RY14 AHNAK LCP2 SEC22B ZFR VPS37C SBF2 MBOAT1 PLBD2 GPR85 ZNF41 ZNF615 PARP16 CCNK IGF2R PDP1 BNC2 GLIS3 MSTN PARVA MACF1 PLCL1 COL6A3 FOXJ3 CROT CDC42BPB RALGAPB TLR5 BBS12 KCNJ10 MIMS2 GOSR1 AKAP7 DCAKD SLC45A3 FRMD4B SLC25A44 PLEK ELOA ATP6AP2 IGSF22 ELMOD2 LRRC3 TRIM26 SF3A1 HRH1 ACKR2 ATF6 RGS3 TPP1 NRBP1 MTHFR SMG1 NTNG2 ADIPOR1 TNFAIP3 SLFN5 LUZP1 DLG5 SLC2A9 FMN1 TLR1 SRGAP1 MON1B ERN1 AGPAT3 GPR157 TK2 HSPA12A VPS8 EYA3 SLC30A6 PDE4DIP TOR1B SHPRH UTRN ZNF331 ASAP1 PLEKHM3 KCTD12 MOB1A PRKCH ACAD11 ZNF710 FUT4 ZFPM2 SPATA2 GTF3C4 PRKACA GPATCH2L NOL4L CSF1R DLG1 MXRA5 DHX29 UBC KAT7 BSDC1 EML1 RHBDF2 ADAT1 HRH2 TBC1D14 WBP1L LAMP2 ZNF79 GAS7 TENT2 TAB3 OTULINL USP27X TBL1X SLC30A7 FNDC1 SAMD9 TCAF1 PP2D1 ABHD5 NEK6 RBM47 PIP4K2C HS6ST1 AHCYL1 MAP7D1 TRIP11 CCDC117 DAG1 VWA5A CUL7 NHLRC1 GPRIN3 KLHL4 MYO5A ATG16L1 SGMS2 PTGER4 MMAA SYNJ2BP TNFSF13 CLSTN3 FOXO3 STXBP5 APMAP ASB7 FNIP1 CASK C1orf226 DYNLL2 SIRPB2 CYLD DMXL2 TGFB3 TRIM68 GIT2 MED13 FCHO2 SRGAP2C BZW1 TRAPPC10 ADAR EP300 CERT1 MSN RNF217 TSPAN3 DOK4 SPATA32 CSDE1 TSTD2 PHOSPHO1 ATP11A EEIG1 ALDH8A1 MR1 DNAJC5 DUSP6 PLXNC1 MAF ARHGAP31 TNPO3 PSEN1 PPFIBP1 CHRNA6 SIAE RBL2 FNDC3B CXCR3 ARHGAP21 TLR4 RPS6KA3 TAX1BP1 FAT4 NOMO3 AFAP1 CCSER2 ARSD PAQR8 SEMA7A CALCOCO1 DISC1 MANBA ZNF800 SMURF2 BMAL1 CHMP3 ZNF362 RSPH3 NEFH ASAH1 TMEM167B VPS26C RETSAT SLC35C1 CDS2 TENM4 BOC WNK1 TACC1 LRRC8D ITGAL IQGAP1 SIRPB1 DUSP18 RC3H2 VPS13D P2RX7 STX6 ZNF426 NSD1 SLC35E1 SHOX2 SEL1L EXOC7 SPTY2D1 FAM219A KLHL11 SLC38A7 HFE ZDHHC20 ZNF322 FAM8A1 FBN1 DOCK4 SSC5D ZBTB43 ZNF484 ELOVL1 ATP6V1A EIF4ENIF1 GRIP2 JHY ACOX1 ATP10D ZNF155 EGFR LRRC41 ATP2B4 TMEM43 LEPROT PPP1R21 OTUD4 TAF1 EIF4E3 MYO1B ANOS1 N4BP1 TRIP12 PNMA8B ZNF562 SEC63 TMEM144 AP3D1 PCDHGA3 ZFYVE16 TMCO4 KPNA4 SMAD7 DNAAF9 IMPG1 CAST PRDM4 SYNJ1 ZNF629 DCLK1 SENP5 HEATR5A CBX1 SHTN1 TDRD6 TPMT FEM1B ARFGAP3 C1S AGO1 DPYSL2 BTBD9 CCND1 FRMD6 ABHD2 P2RY12 RIMBP3 ATP1A1 NNT DAAM2 FGF2 ZNF557 WIPF1 ALAD SEPTIN10 CHSY3 FBXW11 ZNF641 NOTCH2 KIAA1671 TNIK HBP1 ZNF597 RIPOR1 WSB2 PTPN13 PERP GNA11 IQSEC1 MTOR AKTIP ATXN1L ANKRD50 C5orf15 CHST11 PCDHGA11 ADAM23 CD84 ZNF235 VCF1 RNF144A BICC1 STXBP1 AP2A1 PTTG1IP TMEM185B SARM1 C19orf12 TTC17 PRDM5 USP43 PJA2 DNAJC3 NAIP TTYH3 USP9X CUBN RRBP1 TBC1D2 PCDHGB7 PHC1 SPSB1 CTSA RAB2A TEX2 SLC38A12 SLC30A1 PTGS1 IDH1 TCF7L2 ZNF112 IQCK EHD4 SUN2 DYNC1H1 EDEM3 PEA15 AQR TOPORS TM9SF2 PDGFRB UBAP1 SNTB2 TRIM38 DSC2 GOLGB1 FNIP2 XPNPEP2 SYNC RNF111 FICD MYOF CALCOCO2 GPR141 SELENON TTBK2 WASHC2C TMEM192 RNF44 MBD5 PDE10A DHX8 TRIM32 ANGPT4 PPARA SUSD6 ZZEF1 SYT11 CARD6 CCR8 TBC1D2B EEIG2 STX11 SLC35D1 BRD10 MYCL ANTXR2 ZNF317 SLC9D1 FAN1 CA5B RASA3 NLGN4X MATN3 G3BP2 BACE1 EMX2 CYFIP1 LCOR SIRPD TUBB1 ANKRD44 RBBP9 KDM5A DGCR2 ARHGAP5 COQ10B ARSB SASH1 LASP1
